Paper: PMC10730242
Source: Rummagene, which extracts columns of genes from supplementary tables. Genes are given as human symbols even where the study used another organism, and not in the table's order.

Column: cvad106_supplementary_data.docx-1-Unnamed_0
Caption: Additional members of the IMPROVE study group are listed in the **Supplementary Material**  Click here for additional data file
Genes (75): SIRT2, VEGFA, PTX3, MMP1, MMP10, MMP7, SPON1, CD40, CCL2, CCL20, CTSD, EGF, REN, KITLG, CSF1, FGF23, PECAM1, CXCL6, RETN, TEK, CASP8, CCL4, CXCL1, ESM1, S100A12, FAS, MUC16, CSTB, CX3CL1, SELE, XPNPEP2, NPPB, VEGFD, MMP12, CXCL8, MMP3, TNFRSF10B, GAL, CXCL16, TF, IL6R, CCL3, IL16, MB, OLR1, TNFRSF1A, TNFSF14, RNASE3, SRC, PRL, HBEGF, IKBKG, CHI3L1, KLK11, TNFRSF1B, TNFRSF11B, AGRP, LEP, ITGB1BP2, PAPPA, SELPLG, GDF15, IL27, IL6, IL4, CD40LG, MPO, TNFSF11, PLAUR, HGF, KLK6, FABP4, IL18, TNFSF10, CTSL
